Gene lists read by software from the paper's tables and supplementary files (Rummagene). Names were converted to human gene symbols, whatever the organism studied; row order is not kept.

Genes (42): ABL1, AIFM1, AKT1, APAF1, BAD, BAG1, BAG3, BAK1, BAX, BCL10, BCL2, BCL2A1, BCL2L1, BCL2L10, BCL2L11, BCL2L2, BFAR, BID, BIK, BIRC2, BIRC3, BIRC5, BIRC6, BNIP2, BNIP3, BNIP3L, BRAF, CASP1, CASP10, CASP14, CASP2, CASP3, CASP4, CASP5, CASP6, CASP7, CASP8, CASP9, CD27, CD40, CD40LG, CD70
Column: dddt-11-3045.nxml--Unnamed_0
Caption: trial compound in A2780 ovarian cancer cells upon 24 hour incubation is summarized in **Table 1**  RT2 profiler PCR Array analysis on apoptosis pathwayCFLARCIDEACIDEBCRADDCYCSDAPK1DFFADIABLOFADDFASFASLGGADD45AHRKIGF1RIL10LTALTBRMCL1NAIPNFKB1NOD1NOL3PYCARDRIPK2TNFTNFRSF10ATNFRSF10BTNFRSF11BTNFRSF1ATNFRSF1BTNFRSF21TNFRSF25TNFRSF9TNFSF10TNFSF8TP53TP53BP2TP73TRADDTRAF2TRAF3XIAP

Genes (42): CFLAR, CIDEA, CIDEB, CRADD, CYCS, DAPK1, DFFA, DIABLO, FADD, FAS, FASLG, GADD45A, HRK, IGF1R, IL10, LTA, LTBR, MCL1, NAIP, NFKB1, NOD1, NOL3, PYCARD, RIPK2, TNF, TNFRSF10A, TNFRSF10B, TNFRSF11B, TNFRSF1A, TNFRSF1B, TNFRSF21, TNFRSF25, TNFRSF9, TNFSF10, TNFSF8, TP53, TP53BP2, TP73, TRADD, TRAF2, TRAF3, XIAP
Column: dddt-11-3045.nxml--Unnamed_2

Paper: PMC5661483
